Source: Rummagene, which extracts columns of genes from supplementary tables. Genes are given as human symbols even where the study used another organism, and not in the table's order.

Genes (5): ADORA2A IRF1 CEBPB CDC25C FADD
Column: EXCLI-24-1438-s-001.pdf-10-Unnamed_1

Genes (5): TIMP3 CXCR2 RUNX2 HYCC1 MCHR1
Column: EXCLI-24-1438-s-001.pdf-12-IL15

Genes (7): AKR1B1 NOTCH4 PRKCD FBXW7 ACAA2 GPX7 PARP1
Column: EXCLI-24-1438-s-001.pdf-20-Unnamed_1

Paper: PMC12598109
